Paper: PMC11044395
Gene lists read by software from the paper's tables and supplementary files (Rummagene). Names were converted to human gene symbols, whatever the organism studied; row order is not kept.

Column: 12864_2024_10308_MOESM2_ESM.xlsx-Table_S2-Unnamed_1
Genes (1067): FCHSD2, ADAMTSL4, PGRMC1, LRRC8D, FBXO42, SLC25A5, LIMS1, CCN4, OLFML2B, SLC35F2, PXMP4, SLC8B1, MERTK, CCDC126, ELOVL4, TSGA10, RASSF3, TNS2, CYB561, EFHD2, DNAJB5, CHN1, SGK1, PPP3CA, TIMP1, ACLY, MBTPS2, STAT5B, CD86, AP3M2, PSEN2, JAG1, KIF27, HLCS, ATAD2, TMEM47, MED14, VGLL4, LAMA4, TMEM170B, ZNF436, AHCYL2, ZFPM2, RHOB, USP13, THBS3, NSMF, MAN1C1, SOWAHC, S100A12, NKAIN1, SNX16, DPCD, GPX7, VAV2, SUGCT, STAT2, DOCK11, SAMD4A, POLM, MGST1, FHOD3, TMEM50B, DSEL, PLPP5, HYKK, CDC42EP4, ANKRD10, NALF2, ABCG2, LYST, TOP2A, RNF24, SYDE2, LGALS13, ELN, TBX15, CRYAB, EMX2, LIN7A, STAT6, ECE1, IL1A, AFG2A, PRRG1, RETSAT, DERL3, SARM1, ACSS3, ANXA8, TM4SF1, ACOX1, TRIM27, KAZALD1, FRMD6, CDC7, MCCC2, ZNF217, ECHDC2, TMEM119, GPX8, TNXB, KNL1, CCDC80, ACER3, CEP97, SEMA3D, RBMS3, GXYLT2, KLF6, NOP58, HK1, DZIP1L, CH25H, RBPMS2, LSS, PAPSS2, LIPA, MTMR2, PPP2R5A, SMIM19, SATB2, IL6ST, RBM19, SPRYD3, BCOR, GLT8D2, ACYP1, NUP205, CIP2A, ABI3BP, VEGFA, ACY1, ELK4, GBE1, FBXL6, ASPH, AK4, FKBP10, ALDH1A3, GPC6, SLC4A4, ANKH, SPECC1L, RNF144A, LONP2, RPS6KA1, LURAP1L, ZNF652, HSDL2, LRRTM4, SMAD9, LXN, PRUNE2, SNRK, PPP1R1A, LPIN2, ACSL5, EBF2, FLAD1, HMCN1, ME1, GOSR1, WDR86, DOLK, DOCK1, PPP2R2A, ADGRD1, GLUD1, USP6NL, PTPRK, PRG4, SPTBN1, FMO1, CAMK2G, EPHB4, COX10, SORT1, OTUB2, KANK1, PFKM, MANEA, COL14A1, ADGRA2, S100A10, TRAK2, SVIL, FAM13C, PIK3R1, FHL1, AXL, SORBS2, RRBP1, DLX3, RNASET2, LMO4, BTBD7, NKD1, SLIT3, GLG1, GLIPR1, RNF34, KCNS3, DISP1, ROR1, COL5A1, IGFBP4, TRPA1, AKT3, DMXL2, FAM171A1, STAU1, GJA1, STAT5A, BEND7, MSN, LIMD1, ARHGAP12, CLCN6, AACS, IL17RD, PIGS, ARHGEF9, ANKRD44, CPD, HMGCS1, TBC1D2B, B3GALNT2, MEOX2, SEC14L1, RFC1, C1QTNF1, CD82, ADAM19, C4A, TRAF3, S100A2, PON2, TTLL7, LPIN1, MID1, SLC48A1, DDX23, RPIA, SLC16A2, EIF4EBP1, PRELP, TANC1, BEND6, GLTP, LNX2, ZRSR2, CACNA1C, CRIM1, SVEP1, JCAD, CRLF3, CCDC69, FSTL3, CLMP, EPHX1, SYNE1, MYH9, MCM3, CFH, IGF2, SYNM, POR, PLXNA2, PGM1, LHFPL3, SNX9, PRKAR2B, SNCG, CATSPERG, PTGFR, PABPC4, CEMIP, ADIPOR2, MAML2, ACTN4, GALNT16, BGN, ACSL3, TIAM2, NPR3, SHISA4, SLC7A10, FRY, ARL9, KLHDC10, ZNF84, MFAP2, WASF3, RAB8B, CORO6, CADPS2, CD59, HIP1, TBC1D16, NEDD9, CEP63, HOXC10, PATJ, SC5D, RASL10B, ITGA1, ATP5F1E, SLC1A3, ENG, ACAA1, NPTX1, CAPG, SOX9, MXD1, SPX, GTF3A, TLL1, MECOM, COL6A3, CPXM1, COL12A1, SNX7, ATAT1, THRB, BCAT1, ARPC2, APBB2, RHNO1, VASH2, TSHZ2, CEACAM1, SAMHD1, RUNX1T1, MVK, PDE5A, GRK5, GPR68, CHRDL1, DDO, EAF1, KIRREL1, PLIN1, SEMA3A, SLC29A1, NAPEPLD, TCF4, SCARA3, KIF11, PTGIS, JADE1, SMARCA2, PARPBP, DBI, PURB, FXYD6, AEBP1, DUSP18, RBL1, PRKD1, ASAP1, PTPRS, NFIB, SYT11, PRICKLE2, PRDM5, TESK1, RPL13A, EMP1, ADAM15, IKZF2, ARHGAP18, GSAP, PPARD, STRAP, OGN, UBE2E2, SPTAN1, EMSY, KSR1, CYS1, DDA1, CDKN3, ATP9A, EPB41L3, CADPS, SLC35E3, SASS6, EFEMP1, ABHD18, PLAC9, LOXL2, RNF13, FMN1, STAU2, WDFY2, PNKD, NPC1, RARB, RYK, TBX5, TXLNG, IRAK4, WDR13, CLIC2, CNOT4, PSIP1, SOX5, SCN1B, TREX1, ETFDH, PSMD5, MYO1D, ADAMTS20, CAVIN2, ERC1, SCARA5, ADAMTS17, AVPI1, OAF, EPAS1, NPHP1, ENPP1, PAIP2B, EFNB1, CDH18, VCAM1, TMEM161A, PHF19, MBD4, GPM6B, PHF7, SKAP2, PHACTR4, ZNF662, GARRE1, SEMA6D, MICAL2, MYOF, ZNF423, SPPL3, COXFA4L2, BMPR1B, GDF15, NFKB2, APIP, ZCCHC24, SLC2A12, STXBP6, GPC4, HIBADH, CEMIP2, RBM10, ATP2B4, TSEN2, PLA2G4A, ADIG, AGTR1, TWIST2, RAD54B, GEMIN6, THSD4, TGFB3, LOXL3, LAMB1, CLIP3, PARD3B, SLC7A6, SIK2, WDR91, PCDH9, NPY1R, RNF20, RWDD2B, EHBP1, CD46, TNFSF15, ANGPTL1, CCL19, SERPINF1, LRIG1, GPX4, IL33, DKK2, GABRR1, CENPE, RNF115, ACACA, FZD4, C2, FOXP1, PDK1, FYN, PIGA, ROBO1, RNF103, CBX6, MASP1, CAPN2, ADGRL3, TUBA1A, CCDC170, SUZ12, SCMH1, TOR3A, GNG2, LGALS3, ZNF385D, CHIC1, ALS2, YPEL2, AWAT2, JAM2, SPON2, DDX41, POPDC1, CDH11, TRAPPC8, FGD4, VDR, HDAC4, DBN1, RNF185, ZNHIT6, SYTL2, TMEM245, ADD3, PTPN21, ADCY7, SAMD8, PPARG, SLC3A1, TACC2, ZFP36L2, EMILIN2, SLIT2, DCAF17, TGFBR3, S100A6, PLXND1, C7, ACVR2A, FXN, NBEAL2, GADD45G, SLC12A7, DCHS2, DPH5, NOP53, ABHD17C, ASAP2, BMP2K, FOXN2, SCARB1, POLA1, NRP1, G3BP1, PRIM1, NEURL1B, LRCH1, ABHD17B, PAX2, FAM13A, SLC22A15, DCN, HMMR, TENT5C, EXTL3, CKAP2, KCNQ5, COL15A1, DYNC2H1, YWHAZ, GCLC, TNIK, IGF1, NHS, NOG, ACAD8, GALNT5, NIBAN2, SOD1, ADAMTSL3, LTBR, APBB1IP, NECAB3, USP10, IGF2BP3, ALDH9A1, CFL2, HSD17B7, CREB5, CYGB, PEX3, CAV2, AIFM2, SLFN11, TTC9, SERINC3, HACD4, HEXA, TARDBP, ANKRD37, NOX4, IGFBP5, EEFSEC, CA5B, MTMR3, ITPR3, ZC3HAV1, HELLS, FRRS1, FOXO1, STK39, DNM1, SRPX, DBNDD2, KRAS, WIF1, GNB4, SIRPA, RASSF4, NEDD4, SLC8A3, IRS2, CPT1A, TRIM38, MAST4, PDE9A, AMPH, EBP, TBX3, SLC38A1, ZCCHC2, BIN1, PAPPA, TLE5, NFE2L2, ZNF462, ITPR2, BRI3BP, GRAP, KMT5B, ZNF395, SLC2A13, EPDR1, PANK3, RPS6KB1, COL6A2, SLC6A9, HEY2, PRAF2, TMEM100, LITAF, SFRP2, PPM1H, ALDH1L2, PROCR, ANO6, DENND1B, HSD17B4, ZNF140, GLT8D1, LYPLA1, TBC1D31, PM20D1, CHPT1, OGFRL1, ITGB1, PIGT, MRPL50, AMER1, CD276, C1QTNF2, DUS2, CDCA7, REM1, LDLR, S100A4, SLC1A5, CELF2, FANCI, THOC7, CRYBG1, SYCP2, ADAMTS5, CHI3L1, EFNA5, TBC1D20, CXXC5, NID1, GGTA1, ITGA9, ARSJ, RAB29, LRRK2, NDRG1, PIEZO2, CHD3, GNAI1, EBF3, MMP16, TNC, SFRP1, ABCC3, CDON, VKORC1L1, HACE1, PAX1, QTRT2, TFRC, ZNF7, UGT1A6, SETBP1, SRGAP1, CDK6, CCDC167, NNAT, MXRA7, MORN2, AUTS2, LMOD1, ESYT2, LACTB, SULF2, TBL1X, NEDD4L, ZNF521, NUPR1, NCAPG2, FGFR2, GOLM2, GRID1, NRP2, C1QTNF6, CDC20B, TRAM2, CNRIP1, STARD13, SNUPN, PSMG1, DNAJB4, ANXA4, GDAP2, APEX2, ITGBL1, RAP1A, FAH, BMAL2, GUSB, BNC2, UTP14A, HOPX, PLEKHM1, SFXN4, NDUFAF4, HOXC13, ME3, AKR1C8, NHSL1, NSD1, KATNA1, IRS1, PRRX2, WDR3, CLDN11, MCM4, ASPA, STBD1, WLS, TLN2, CXCL12, KDM4A, NAALADL2, MPRIP, NFKBIA, ITGAV, ANKRD28, NOL4L, CPNE8, B4GALT1, PTGDS, THRSP, KNTC1, NCAPG, DLC1, KIF7, BSCL2, SLC35E2B, FAT4, SLC37A3, FGF2, FN1, LHFPL2, PGLYRP1, PPTC7, IL1RAP, RAMP2, DAAM1, TYW1, FRYL, CDYL2, SMURF2, AMPD3, HIVEP1, DCTPP1, SOD3, NUAK1, THBS1, DPYSL2, CRTAP, SMIM3, NQO1, INSIG1, HSF2, NOVA1, ZMYM4, HADHA, SELENON, DMD, CTSC, RHOQ, CDCA7L, VPS26A, VPS36, PTPN1, BTBD9, PHACTR1, TGFB2, LAMC1, C1GALT1, FUCA2, HSD17B12, CPT2, AGPAT1, GJC1, SERPINE1, ELOVL5, NR3C1, CLPX, SLC39A7, ATP8B1, GPD1, SQLE, SCP2, RALGDS, ACO1, TANC2, NAV1, IFT52, LDLRAP1, GLS, SLC9A1, RHOT1, DAAM2, EPB41L2, MEIS3, GNA14, IFI30, PCOLCE2, FCN2, PCDH7, MTUS1, KLF3, PDP1, BIRC3, PDP2, TRPS1, TICRR, F2RL2, ETFB, ACRBP, SIRAL2, LPGAT1, PRSS23, ELL2, LPCAT2, SLC25A17, TDRD7, CNST, ACSS2, CEP85, TOMM34, BNIP2, SMURF1, STK17B, MTHFD1L, AP3S2, FGF10, OPTN, POLR2I, DCK, DACT3, SEMA3F, ZBTB43, SLC16A7, STK38, CDK9, DNAJC9, PTGR1, SSX2IP, SLC44A1, KCNJ8, ELOVL7, WARS1, EGFR, SDCBP, TRIM37, DHRS4, TNN, NTN1, FASN, SLC22A17, ATXN3, CD151, PLS3, PCDH17, OSER1, SLC35F5, CENPO, TMCC1, IQGAP1, ANTXR2, ATP8B2, NT5E, PIR, ZNF142, MIER1, PRKAR1A, ANTXR1, CPED1, ITGA8, NAV3, HYCC2, UGP2, RAB32, PCK1, DIP2C, PEX5, MEGF10, ITPKB, MCM6, TAF4B, MDGA1, SLC7A11, PDGFD, CAB39, KLF13, BCL2, MAL2, PRCD, NIBAN1, LIMA1, DUSP16, CIPC, DDHD1, CCDC66, RPL35, SPDL1, PTPN13, SLC2A5, ANGPT4, ACAA2, SPRY2, ARHGEF25, RIC8B, ISLR, TAF1D, SMOC1, PLXNB2, SQOR, AR, COLEC12, SMYD3, SGPL1, ABCF2, RIMKLB, IGFBP7, PPAT, DOCK9, SMC1A, CILK1, ABCC9, TRAIP, ANPEP, PBX1, XG, FMOD, GPC1, PPA1, ACADSB, PLOD2, CLEC16A, KCNAB2, EMP3, CCDC121, MTR, FAM180A, PBK, GABBR2, RASAL2, LYAR, ZNF618, CD44, COMMD7, BOC, GPNMB, RWDD4, THBS2, LINGO1, TMEM65, AMOT, TASP1, ALG9, UST, POSTN, DIXDC1, PTDSS1, LCMT2, LMX1B, TIMP3, LTBP1, DNASE1L1, MPPED2, PAWR, TMEM135, UBE2H, FST, WWC2, CSPG4, ADRA2C, TBL1XR1, SEMA3C, RBFOX2, UQCC5, LTBP2, SLC19A2, TKT, MLKL, CDC42BPA, ITGA11, TMEM176B, CHAD, IGF1R, SLC9A9, ADAMTS9, KCNMA1, CRIP2, TRIB2, TMEM97, CTPS2, RHOU, TRIL, ARL4D, ACE2, PRDM8, PTPN14, MLST8, MEIS2, PIP4K2C, ADGRE5, FGFR1, EIF2AK3, JAM3, RCAN2, DDAH1, MTMR7

Column: 12864_2024_10308_MOESM4_ESM.xlsx-Table_S5-Additional_file_5
Genes (13): YWHAZ, PPARG, PIK3R1, FGF2, PPP3CA, NANOG, PPIA, PIK3CA, ALPL, HPRT1, FABP4, ADIPOQ, CEBPA

Column: 12864_2024_10308_MOESM5_ESM.xlsx-Table_S5-Additional_file_4
Genes (10): FGF2, PIK3R1, PIK3CA, FABP4, NANOG, PPP3CA, ADIPOQ, CEBPA, ALPL, PPARG
